Paper: PMC11574056
Source: Rummagene, which extracts columns of genes from supplementary tables. Genes are given as human symbols even where the study used another organism, and not in the table's order.

Column: 41698_2024_729_MOESM1_ESM.pdf-0-Unnamed_0
Genes (50): ABI1, ABL1, AKT1, ARNT, ATM, B2M, BCL9, BCL9L, BUB1B, CBL, CCND1, CCNE1, CDC73, CDKN2A, CREBBP, CRTC1, DDR2, DDX10, DDX6, EIF3E, ELK4, ERCC5, FCGR2B, H3-3A, IL6ST, JAK2, KNL1, LMNA, MLLT10, MYC, NDRG1, NOTCH1, NOTCH2, PAFAH1B2, PBX1, PDCD1LG2, PICALM, PIK3CA, PIK3R1, POU2AF1, PSIP1, RAD21, RECQL4, RUNX1T1, SLC45A3, TP53, UBR5, USP8, ZBTB16, ZFHX3

Column: 41698_2024_729_MOESM1_ESM.pdf-1-Unnamed_1
Genes (40): ABI1, APC, ARNT, ASPSCR1, ATF1, BCL11B, BCL9, BRD4, CANT1, CDC73, CRTC1, DDR2, DDX6, EIF3E, ELK4, ELL, ERCC5, FCGR2B, GNA11, H3-3A, HEY1, JAK2, KDR, KEAP1, KIT, LMNA, MLLT10, NDRG1, PBX1, PDCD1LG2, PICALM, PSIP1, PTK6, RAD21, RHOH, RNF213, RUNX1T1, SLC45A3, TCL1A, UBR5

Column: 41698_2024_729_MOESM1_ESM.pdf-4-SMARCD1_PALB2
Genes (5): MAP2K4, MAP3K1, MAP3K13, NCOR1, NTRK3

Column: 41698_2024_729_MOESM1_ESM.pdf-5-EP300
Genes (8): APOBEC3B, ARID1A, BRIP1, CHEK2, PIK3CA, RB1, TP53, ZMYM3

Column: 41698_2024_729_MOESM1_ESM.pdf-5-ERBB2
Genes (7): BARD1, BRCA1, CCND1, CDKN1B, CHEK2, CTCF, EP300

Column: 41698_2024_729_MOESM1_ESM.pdf-6-ZMYM3_0_TP53
Genes (9): AKT1, BRCA2, CCND1, CDKN1B, GATA3, KEAP1, NOTCH1, PIK3CA, RB1

Column: 41698_2024_729_MOESM1_ESM.pdf-6-BRCA2
Genes (8): AKT1, APOBEC3B, BAP1, BARD1, BRCA1, ETV6, GATA3, NOTCH1

Column: 41698_2024_729_MOESM1_ESM.pdf-7-RB1
Genes (32): AKT1, APOBEC3B, ARID1A, BAP1, BRCA1, BRCA2, BRIP1, CCND1, CDKN1B, CHEK2, CTCF, EP300, ERBB2, ETV6, FBLN2, FEN1, FOXA1, GATA3, KEAP1, MAP2K4, MAP3K1, MAP3K13, NCOR1, NOTCH1, NTRK3, PALB2, PBRM1, PIK3CA, SMARCD1, TBX3, TP53, ZMYM3

Column: 41698_2024_729_MOESM1_ESM.pdf-56-Overall_Clinical_Staging_2
Genes (25): ABCB5, ADH1C, BORCS6, CFHR4, CPB1, DDX3Y, DPYSL5, ETNPPL, GPR15LG, MLC1, MYO3A, NPY, OR10K2, OR5BS1, PI3, PLIN1, PSG4, REEP6, SERPINA11, SERPINA6, SLC13A5, TLR1, UBE2U, UGT2B15, ZNF716
